Paper: PMC10063665 (part 9 of 9)
Gene lists read by software from the paper's tables and supplementary files (Rummagene). Names were converted to human gene symbols, whatever the organism studied; row order is not kept.

Column: 42003_2023_4683_MOESM7_ESM.xls-Chr21-f_Gene_ID
Caption: for those involved in neurodevelopment and neurodevelopmental and neurological disease (Fig. 1f, Supplementary Data **4**)  Supplementary Data 4
Genes (12): AGPAT3, BACH1, BTG3, CHAF1B, JAM2, KCNJ6, NRIP1, PCBP3, PDE9A, POFUT2, RWDD2B, SUMO3

Column: 42003_2023_4683_MOESM7_ESM.xls-Chr21-l_Gene_ID
Caption: for those involved in neurodevelopment and neurodevelopmental and neurological disease (Fig. 1f, Supplementary Data **4**)  Supplementary Data 4
Genes (12): AGPAT3, ATP5PF, CLDN14, GRIK1, HEMK2, POFUT2, PSMG1, PTTG1IP, SETD4, USP16, USP25, WDR4

Column: 42003_2023_4683_MOESM7_ESM.xls-21-hg19_kgXref_geneSymbol
Caption: for those involved in neurodevelopment and neurodevelopmental and neurological disease (Fig. 1f, Supplementary Data **4**)  Supplementary Data 4
Genes (211): ABCG1, ADAMTS1, ADAMTS5, ADARB1, AGPAT3, AIRE, APP, ATP5PF, ATP5PO, B3GALT5, BACE2, BACH1, BAGE, BAGE3, BRWD1, BTG3, C21orf58, C21orf91, C2CD2, CBR1, CBR3, CBS, CCT8, CFAP298, CFAP410, CHAF1B, CHODL, CLDN14, CLDN17, CLDN8, CLIC6, COL18A1, COL6A1, COL6A2, CRYAA, CRYZL1, CSTB, CXADR, CYYR1, DIP2A, DNAJC28, DNMT3L, DONSON, DOP1B, DSCAM, DYRK1A, EPCIP, ERG, ETS2, EVA1C, FAM3B, FTCD, GABPA, GART, GATD3, GET1, GRIK1, HEMK2, HLCS, HMGN1, HSF2BP, HSPA13, HUNK, ICOSLG, IFNAR1, IFNAR2, IFNGR2, IGSF5, IL10RB, ITGB2, ITSN1, JAM2, KCNE1, KCNE2, KCNJ15, KCNJ6, KRTAP10-1, KRTAP10-10, KRTAP10-11, KRTAP10-12, KRTAP10-2, KRTAP10-3, KRTAP10-4, KRTAP10-5, KRTAP10-6, KRTAP10-7, KRTAP10-8, KRTAP10-9, KRTAP11-1, KRTAP12-1, KRTAP12-2, KRTAP12-3, KRTAP12-4, KRTAP13-1, KRTAP13-2, KRTAP13-3, KRTAP13-4, KRTAP15-1, KRTAP19-1, KRTAP19-2, KRTAP19-3, KRTAP19-4, KRTAP19-5, KRTAP19-6, KRTAP19-7, KRTAP19-8, KRTAP20-1, KRTAP20-2, KRTAP20-3, KRTAP20-4, KRTAP21-1, KRTAP21-2, KRTAP21-3, KRTAP22-1, KRTAP22-2, KRTAP23-1, KRTAP24-1, KRTAP25-1, KRTAP26-1, KRTAP27-1, KRTAP6-1, KRTAP6-2, KRTAP6-3, KRTAP7-1, KRTAP8-1, LCA5L, LIPI, LRRC3, LSS, LTN1, MAP3K7CL, MCM3AP, MIS18A, MORC3, MRAP, MRPL39, MRPS6, MX1, MX2, NCAM2, NDUFV3, NRIP1, OLIG1, OLIG2, PAXBP1, PCBP3, PCNT, PCP4, PDE9A, PDXK, PFKL, PIGP, PKNOX1, POFUT2, POTED, PRDM15, PRMT2, PSMG1, PTTG1IP, PWP2, RBM11, RCAN1, RIPK4, RIPPLY3, RRP1, RRP1B, RSPH1, RUNX1, RWDD2B, S100B, SAMSN1, SCAF4, SETD4, SH3BGR, SIK1, SIM2, SLC19A1, SLC37A1, SLC5A3, SLX9, SMIM11, SOD1, SON, SPATC1L, SUMO3, SYNJ1, TCP10L, TFF1, TFF2, TFF3, TIAM1, TMEM50B, TMPRSS15, TMPRSS2, TMPRSS3, TPTE, TRAPPC10, TRPM2, TSPEAR, TTC3, U2AF1, UBASH3A, UBE2G2, UMODL1, URB1, USP16, USP25, VPS26C, WDR4, YBEY, ZBTB21

Column: 42003_2023_4683_MOESM7_ESM.xls-Chr22-f_Gene_ID
Caption: for those involved in neurodevelopment and neurodevelopmental and neurological disease (Fig. 1f, Supplementary Data **4**)  Supplementary Data 4
Genes (28): A4GALT, APOBEC3A_B, APOBEC3B, ASCC2, CABIN1, CECR2, CRYBB2, DNAL4, MAPK1, MRTFA, MTMR3, MYH9, NF2, PACSIN2, PIM3, PLA2G6, POLDIP3, PPIL2, RANGAP1, RNF185, RTL6, SFI1, SPECC1L, TCN2, THOC5, TRIOBP, TUG1, XRCC6

Column: 42003_2023_4683_MOESM7_ESM.xls-Chr22-l_Gene_ID
Caption: for those involved in neurodevelopment and neurodevelopmental and neurological disease (Fig. 1f, Supplementary Data **4**)  Supplementary Data 4
Genes (35): APOBEC3B, APOBEC3C, CABIN1, CHEK2, DGCR6, ESS2, GSTT2, H1-0, HORMAD2, IGLL1, IL17REL, ISX, KCNJ4, MAFF, MCHR1, MTMR3, MYH9, NF2, NIPSNAP1, NPTXR, PEX26, PPIL2, PPM1F, PRR5, SERPIND1, SFI1, SLC25A17, SLC25A18, SLC2A11, SLC35E4, SMTN, SNU13, SPECC1L, ZC3H7B, ZNF280B

Column: 42003_2023_4683_MOESM7_ESM.xls-22-hg19_kgXref_geneSymbol
Caption: for those involved in neurodevelopment and neurodevelopmental and neurological disease (Fig. 1f, Supplementary Data **4**)  Supplementary Data 4
Genes (420): A4GALT, ACO2, ACR, ADA2, ADM2, ADORA2A, ADSL, AIFM3, ALG12, ANKRD54, AP1B1, APOBEC3A, APOBEC3A_B, APOBEC3B, APOBEC3C, APOBEC3D, APOBEC3F, APOBEC3G, APOBEC3H, APOL1, APOL2, APOL3, APOL4, APOL5, APOL6, ARFGAP3, ARHGAP8, ARSA, ARVCF, ASCC2, ASPHD2, ATF4, ATP5MGL, ATP6V1E1, ATXN10, BAIAP2L2, BCL2L13, BCR, BID, BIK, BPIFC, BRD1, C1QTNF6, C22orf15, C22orf23, C22orf31, C22orf39, C22orf42, CABIN1, CABP7, CACNA1I, CACNG2, CARD10, CASTOR1, CBX6, CBX7, CBY1, CCDC116, CCDC117, CCDC134, CCDC157, CCT8L2, CDC42EP1, CDC45, CDPF1, CECR2, CELSR1, CENPM, CERK, CHADL, CHCHD10, CHEK2, CHKB, CIMAP1B, CIMIP4, CLDN5, CLTCL1, COMT, CPT1B, CRELD2, CRKL, CRYBA4, CRYBB1, CRYBB2, CRYBB3, CSDC2, CSF2RB, CSNK1E, CYB5R3, CYP2D6, CYP2D7, CYTH4, DCAF5, DDT, DDTL, DDX17, DENND6B, DEPDC5, DERL3, DESI1, DGCR2, DGCR6, DGCR6L, DGCR8, DMC1, DNAJB7, DNAL4, DRG1, DRICH1, DUSP18, EFCAB6, EIF3D, EIF3L, EIF4ENIF1, ELFN2, EMID1, ENTHD1, EP300, ESS2, EWSR1, FAM227A, FBLN1, FBXO7, FOXRED2, GAB4, GAL3ST1, GALR3, GAS2L1, GCAT, GGA1, GGT1, GGT5, GGTLC2, GNAZ, GNB1L, GRAMD4, GRAP2, GRK3, GSC2, GSTT1, GSTT2, GSTT4, GTPBP1, GTSE1, GUCD1, H1-0, HDAC10, HDHD5, HIC2, HIRA, HMGXB4, HMOX1, HORMAD2, HPS4, HSCB, IFT27, IGLL1, IGLL5, IL17RA, IL17REL, IL2RB, INPP5J, ISX, JOSD1, KCNJ4, KCTD17, KDELR3, KIAA0930, KIAA1671, KLHDC7B, KLHL22, KREMEN1, L3MBTL2, LARGE1, LGALS1, LGALS2, LHFPL7, LIF, LIMK2, LMF2, LOC102724197, LOC391322, LRRC75B, LZTR1, MAFF, MAPK1, MAPK11, MAPK12, MAPK8IP2, MB, MCAT, MCHR1, MCM5, MED15, MEI1, MFNG, MGAT3, MICAL3, MICALL1, MIEF1, MIF, MIOX, MLC1, MMP11, MN1, MORC2, MOV10L1, MPPED1, MPST, MRPL40, MRTFA, MTFP1, MTMR3, MYH9, MYO18B, NAGA, NCAPH2, NCF4, NDUFA6, NEFH, NF2, NFAM1, NIPSNAP1, NOL12, NPTXR, NUP50, OR11H1, OSBP2, OSM, P2RX6, PACSIN2, PANX2, PARVB, PARVG, PATZ1, PDGFB, PDXP, PES1, PEX26, PHETA2, PHF21B, PHF5A, PI4KA, PICK1, PIK3IP1, PIM3, PISD, PITPNB, PIWIL3, PKDREJ, PLA2G3, PLA2G6, PLXNB2, PMM1, PNPLA3, PNPLA5, POLDIP3, POLR2F, POLR3H, POTEH, POTEM, PPARA, PPIL2, PPM1F, PPP6R2, PRAME, PRODH, PRR14L, PRR5, PRR5-ARHGAP8, PVALB, RAB36, RABL2B, RAC2, RANBP1, RANGAP1, RASD2, RASL10A, RBFOX2, RBX1, RFPL1, RFPL2, RFPL3, RGL4, RHBDD3, RIBC2, RIMBP3, RIMBP3C, RNF185, RNF215, RPL3, RPS19BP1, RRP7A, RSPH14, RTCB, RTL10, RTL6, RTN4R, SACK1F, SAMM50, SBF1, SCARF2, SCO2, SCUBE1, SDF2L1, SEC14L2, SEC14L3, SEC14L4, SEC14L6, SELENOM, SELENOO, SERHL2, SERPIND1, SEZ6L, SF3A1, SFI1, SGSM1, SGSM3, SH3BP1, SHANK3, SHISA8, SHISAL1, SIRAL2, SLC16A8, SLC25A1, SLC25A17, SLC25A18, SLC2A11, SLC35E4, SLC5A1, SLC5A4, SLC7A4, SMARCB1, SMC1B, SMDT1, SMIM45, SMTN, SNAP29, SNRPD3, SNU13, SOX10, SPECC1L, SREBF2, SRRD, SSTR3, ST13, SULT4A1, SUN2, SUSD2, SYCE3, SYN3, SYNGR1, TAB1, TAFA5, TANGO2, TBC1D10A, TBC1D22A, TBX1, TCF20, TCN2, TEF, TFIP11, THAP7, THOC5, TIMP3, TMEM121B, TMEM184B, TMEM191B, TMEM191C, TMPRSS6, TNFRSF13C, TNRC6B, TOB2, TOM1, TOMM22, TOP3B, TPST2, TRABD, TRIOBP, TRMT2A, TRMU, TSPO, TSSK2, TST, TTC28, TTC38, TTLL1, TTLL12, TUBA8, TUBGCP6, TUG1, TXN2, TXNRD2, TYMP, UBE2L3, UFD1, UPB1, UPK3A, UQCR10, USP18, VPREB1, VPREB3, WBP2NL, WNT7B, XBP1, XKR3, XPNPEP3, XRCC6, YDJC, YPEL1, YWHAH, ZBED4, ZC3H7B, ZDHHC8, ZMAT5, ZNF280A, ZNF280B, ZNF70, ZNF74, ZNRF3

Column: 42003_2023_4683_MOESM7_ESM.xls-ChrX-f_Gene_ID
Caption: for those involved in neurodevelopment and neurodevelopmental and neurological disease (Fig. 1f, Supplementary Data **4**)  Supplementary Data 4
Genes (90): ACSL4, AFF2, ARL13A, ARMCX2, ARX, ATP7A, ATRX, BCOR, BMP15, BRWD3, CASK, CCDC160, CFAP47, CRIPTO3, CRLF2, CXCR3, CXorf49B, DACH2, DCAF12L1, DDX3X, DIPK2B, FAM120C, FMR1NB, GEMIN8, GK, GNL3L, GPC4, HDAC8, HMGB3, IGSF1, IL1RAPL1, ITGB1BP2, KDM6A, KIF4A, KLF8, LAMP2, LPAR4, LUZP4, MID1IP1, MOSPD1, NXF3, OPHN1, OTUD6A, PABIR3, PABPC1L2B, PAGE3, PASD1, PBDC1, PCDH19, PGRMC1, PHF8, PHKA1, POF1B, POLA1, PTCHD1, REPS2, RPA4, RRAGB, SLC16A2, SPACA5, SPANXN1, SPIN4, SSX5, STAG2, STS, SYTL4, TAF1, TAF9B, TASL, TBX22, TENT5D, TEX11, TFDP3, THOC2, TLR8, USP9X, VAMP7, VBP1, VCX3A, WDR13, WNK3, XAGE5, XK, ZC4H2, ZCCHC13, ZDHHC15, ZDHHC9, ZMYM3, ZNF81, ZXDA

Column: 42003_2023_4683_MOESM7_ESM.xls-ChrX-l_Gene_ID
Caption: for those involved in neurodevelopment and neurodevelopmental and neurological disease (Fig. 1f, Supplementary Data **4**)  Supplementary Data 4
Genes (93): AMER1, ANOS1, BEX4, BRWD3, CHM, CHRDL1, CSF2RA, CSTF2, CUL4B, CYBB, CYSLTR1, FAM120C, FAM236A, FAM47C, FGF13, FGF16, GDPD2, GK, GLRA2, GPC3, GPC4, GPR101, GPR34, HDAC8, HMGN5, HUWE1, IDS, IGBP1, IL9R, ITIH6, KDM6A, KLF8, KLHL4, KRABD4, MAGEB18, MAGEE1, MAGT1, MOSPD1, NALF2, NAP1L3, NHS, NHSL2, NONO, NUDT10, NYX, OPHN1, OR13H1, PABPC1L2A, PABPC5, PGAM4, PHF6, PHF8, PIN4, PPP1R2C, PPP4R3C, PRDX4, PRR32, PRRG3, RAB39B, REPS2, RLIM, SH2D1A, SLC16A2, SLC25A43, SLC7A3, SLITRK2, SMIM10, SPACA5, SPIN4, SSX1, SSX5, TAB3, TAF1, TCEANC, TENT5D, THOC2, TMEM164, TMSB4X, TNMD, TRMT2B, TSR2, UBQLN2, USP9X, UTP14A, VCX, WAS, XAGE3, XIAP, YIPF6, ZC3H12B, ZDHHC15, ZNF182, ZNF630

Column: 42003_2023_4683_MOESM7_ESM.xls-X-hg19_kgXref_geneSymbol
Caption: for those involved in neurodevelopment and neurodevelopmental and neurological disease (Fig. 1f, Supplementary Data **4**)  Supplementary Data 4
Genes (786): ABCB7, ABCD1, ACE2, ACOT9, ACSL4, ACTRT1, ADGRG2, ADGRG4, AFF2, AGTR2, AIFM1, AKAP14, AKAP17A, AKAP4, ALAS2, ALG13, AMELX, AMER1, AMMECR1, AMOT, ANOS1, AP1S2, APEX2, APLN, APOO, APOOL, AR, ARAF, ARHGAP36, ARHGAP4, ARHGAP6, ARHGEF6, ARHGEF9, ARL13A, ARMCX1, ARMCX2, ARMCX3, ARMCX4, ARMCX5, ARMCX5-GPRASP2, ARMCX6, ARR3, ARSD, ARSF, ARSH, ARSL, ARX, ASB11, ASB12, ASB9, ASMT, ASMTL, ATG4A, ATP11C, ATP1B4, ATP2B3, ATP6AP1, ATP6AP2, ATP7A, ATRX, ATXN3L, AVPR2, AWAT1, AWAT2, BCAP31, BCLAF3, BCOR, BCORL1, BEND2, BEX1, BEX2, BEX3, BEX4, BEX5, BGN, BMP15, BMX, BRCC3, BRS3, BRWD3, BTK, C1GALT1C1, CA5B, CACNA1F, CAPN6, CASK, CBLL2, CCDC120, CCDC160, CCDC22, CCNB3, CCNQ, CD40LG, CD99, CD99L2, CDK16, CDKL5, CDX4, CENPI, CENPVL1, CETN2, CFAP47, CFP, CHIC1, CHM, CHRDL1, CHST7, CITED1, CLCN4, CLCN5, CLDN2, CLIC2, CLTRN, CMC4, CNGA2, CNKSR2, COL4A5, COL4A6, COX7B, CPXCR1, CRIPTO3, CRLF2, CSAG1, CSAG2, CSAG3, CSF2RA, CSTF2, CT45A1, CT45A2, CT45A3, CT45A5, CT45A6, CT47A1, CT47A10, CT47A11, CT47A2, CT47A3, CT47A4, CT47A5, CT47A6, CT47A7, CT47A9, CT47B1, CT55, CT83, CTAG1B, CTAG2, CTPS2, CUL4B, CXCR3, CXorf38, CXorf49B, CXorf51A, CXorf51B, CXorf58, CXorf65, CXorf66, CYBB, CYLC1, CYSLTR1, DACH2, DCAF12L1, DCAF12L2, DCAF8L1, DCAF8L2, DCX, DDX3X, DDX53, DGAT2L6, DGKK, DHRSX, DIAPH2, DIPK2B, DKC1, DLG3, DMD, DMRTC1, DNAAF6, DNASE1L1, DOCK11, DRP2, DUSP21, DUSP9, DYNLT3, EBP, EDA, EDA2R, EFHC2, EFNB1, EGFL6, EIF1AX, EIF2S3, ELF4, ELK1, EMD, ENOX2, EOLA1, EOLA2, ERAS, ERCC6L, ESX1, ETDB, F8, F8A1, F9, FAAH2, FAM120C, FAM133A, FAM156A, FAM156B, FAM199X, FAM236A, FAM3A, FAM47A, FAM47B, FAM47C, FAM50A, FAM9A, FAM9B, FAM9C, FANCB, FATE1, FGD1, FGF13, FGF16, FHL1, FLNA, FMR1, FMR1NB, FOXO4, FOXP3, FOXR2, FRMD7, FRMPD4, FTHL17, FTSJ1, FUNDC1, FUNDC2, G6PD, GAB3, GABRA3, GABRE, GABRQ, GAGE1, GAGE10, GAGE12D, GAGE12F, GAGE12J, GAGE13, GAGE2A, GAGE2B, GAGE2C, GAGE2D, GAGE2E, GAGE4, GAGE8, GATA1, GCNA, GDI1, GDPD2, GEMIN8, GJB1, GK, GLA, GLOD5, GLRA2, GLUD2, GNL3L, GPC3, GPC4, GPKOW, GPM6B, GPR101, GPR119, GPR143, GPR173, GPR174, GPR34, GPR50, GPR82, GPRASP1, GPRASP2, GPRASP3, GRIA3, GRIPAP1, GRPR, GSPT2, GTPBP6, GUCY2F, GYG2, H2AB3, H2AP, H2BW1, H2BW2, HAUS7, HCCS, HCFC1, HDAC6, HDAC8, HDX, HEPH, HMGB3, HMGN5, HNRNPH2, HPRT1, HS6ST2, HSD17B10, HSFX2, HTATSF1, HTR2C, HUWE1, IDH3G, IDS, IGBP1, IGSF1, IKBKG, IL13RA1, IL13RA2, IL1RAPL1, IL1RAPL2, IL2RG, IL3RA, IL9R, INTS6L, IQSEC2, IRAK1, IRS4, ITGB1BP2, ITIH6, ITM2A, JADE3, KCND1, KCNE5, KDM5C, KDM6A, KIAA1210, KIF4A, KLF8, KLHL13, KLHL15, KLHL34, KLHL4, KRABD4, L1CAM, LAGE3, LAMP2, LANCL3, LAS1L, LDOC1, LHFPL1, LOC100533997, LONRF3, LPAR4, LRCH2, LUZP4, MAGEA1, MAGEA10, MAGEA11, MAGEA12, MAGEA2, MAGEA3, MAGEA4, MAGEA6, MAGEA8, MAGEA9B, MAGEB1, MAGEB10, MAGEB16, MAGEB17, MAGEB18, MAGEB2, MAGEB3, MAGEB4, MAGEB5, MAGEB6, MAGEC1, MAGEC2, MAGEC3, MAGED1, MAGED2, MAGED4, MAGED4B, MAGEE1, MAGEE2, MAGEH1, MAGIX, MAGT1, MAMLD1, MAOA, MAOB, MAP3K15, MAP7D2, MAP7D3, MBNL3, MBTPS2, MCF2, MCTS1, MECP2, MED12, MED14, MID1, MID1IP1, MID2, MMGT1, MORC4, MORF4L2, MOSPD1, MOSPD2, MPC1L, MPP1, MSL3, MSN, MTCP1, MTM1, MTMR1, MTMR8, MXRA5, NAA10, NALF2, NAP1L2, NAP1L3, NDP, NDUFA1, NDUFB11, NEXMIF, NHS, NHSL2, NKAP, NKRF, NLGN3, NLGN4X, NONO, NOX1, NR0B1, NRK, NSDHL, NUDT10, NUDT11, NUP62CL, NXF2, NXF3, NXT2, NYX, OCRL, OFD1, OGT, OPHN1, OPN1LW, OPN1MW, OR13H1, OTC, OTUD5, OTUD6A, P2RY10, P2RY4, P2RY8, PABIR2, PABIR3, PABPC1L2A, PABPC1L2B, PABPC5, PAGE1, PAGE2, PAGE2B, PAGE3, PAGE4, PAGE5, PAK3, PASD1, PBDC1, PCDH11X, PCDH19, PCSK1N, PCYT1B, PDHA1, PDK3, PDZD11, PDZD4, PFKFB1, PGAM4, PGK1, PGRMC1, PHEX, PHF6, PHF8, PHKA1, PHKA2, PIGA, PIM2, PIN4, PIR, PJA1, PLAC1, PLCXD1, PLP1, PLP2, PLS3, PLXNA3, PLXNB3, PNCK, PNMA3, PNMA5, PNMA6A, PNPLA4, POF1B, POLA1, PORCN, POU3F4, PPEF1, PPP1R2C, PPP1R3F, PPP2R3B, PPP4R3C, PQBP1, PRAF2, PRDX4, PRICKLE3, PRKX, PRPS1, PRPS2, PRR32, PRRG1, PRRG3, PSMD10, PTCHD1, PUDP, PWWP3B, RAB33A, RAB39B, RAB40A, RAB40AL, RAB41, RAB9A, RAB9B, RADX, RAI2, RAP2C, RBBP7, RBM10, RBM3, RBM41, RBMX, RBMX2, RBMXL3, RENBP, REPS2, RGN, RHOXF1, RHOXF2B, RIBC1, RIPPLY1, RLIM, RNF113A, RNF128, RP2, RPA4, RPGR, RPL10, RPL36A, RPL36A-HNRNPH2, RPL39, RPL9, RPS4X, RPS6KA3, RPS6KA6, RRAGB, RS1, RTL3, RTL4, RTL5, RTL8A, RTL8B, RTL8C, RTL9, S100G, SAGE1, SASH3, SAT1, SATL1, SCML1, SCML2, SERPINA7, SERTM2, SH2D1A, SH3BGRL, SH3KBP1, SHOX, SHROOM2, SHROOM4, SLC10A3, SLC16A2, SLC25A14, SLC25A43, SLC25A5, SLC25A53, SLC25A6, SLC35A2, SLC38A5, SLC6A14, SLC6A8, SLC7A3, SLC9A6, SLC9A7, SLITRK2, SLITRK4, SMARCA1, SMC1A, SMIM10, SMIM9, SMPX, SMS, SNX12, SOWAHD, SOX3, SPACA5, SPANXA2, SPANXB1, SPANXC, SPANXN1, SPANXN2, SPANXN3, SPANXN4, SPANXN5, SPIN2A, SPIN2B, SPIN3, SPIN4, SPRY3, SRPK3, SRPX, SRPX2, SSR4, SSX1, SSX2, SSX2B, SSX3, SSX4B, SSX5, SSX7, STAG2, STARD8, STEEP1, STK26, STS, SUPT20HL1, SUPT20HL2, SUV39H1, SYAP1, SYN1, SYP, SYTL4, SYTL5, TAB3, TAF1, TAF7L, TAF9B, TASL, TBC1D25, TBC1D8B, TBL1X, TBX22, TCEAL1, TCEAL2, TCEAL3, TCEAL4, TCEAL5, TCEAL6, TCEAL7, TCEAL8, TCEAL9, TCEANC, TCP11X2, TENM1, TENT5D, TEX11, TEX13A, TEX13B, TEX28, TFDP3, TFE3, TGIF2LX, THOC2, TIMM17B, TIMM8A, TIMP1, TKTL1, TLR7, TLR8, TMEM164, TMEM185A, TMEM187, TMEM255A, TMEM31, TMEM35A, TMEM47, TMLHE, TMSB15A, TMSB15B, TMSB4X, TNMD, TRAPPC2, TREX2, TRMT2B, TRO, TRPC5, TRPC5OS, TSC22D3, TSPAN6, TSPAN7, TSPYL2, TSR2, TXLNG, UBA1, UBE2A, UBE2NL, UBL4A, UBQLN2, UPF3B, UPRT, USP11, USP26, USP27X, USP51, USP9X, UTP14A, UXT, VAMP7, VBP1, VCF2, VCX, VCX2, VCX3A, VCX3B, VEGFD, VGLL1, VMA21, VSIG1, VSIG4, WAS, WASHC1, WDR13, WDR44, WDR45, WNK3, WWC3, XAGE1A, XAGE1B, XAGE2, XAGE3, XAGE5, XG, XIAP, XK, XKRX, XPNPEP2, YIPF6, YY2, ZBED1, ZBTB33, ZC3H12B, ZC4H2, ZCCHC12, ZCCHC13, ZCCHC18, ZDHHC15, ZDHHC9, ZFP92, ZFX, ZIC3, ZMAT1, ZMYM3, ZNF157, ZNF182, ZNF185, ZNF275, ZNF280C, ZNF41, ZNF449, ZNF630, ZNF674, ZNF711, ZNF75D, ZNF81, ZRSR2, ZXDA, ZXDB

Column: 42003_2023_4683_MOESM7_ESM.xls-ChrY-f_Gene_ID
Caption: for those involved in neurodevelopment and neurodevelopmental and neurological disease (Fig. 1f, Supplementary Data **4**)  Supplementary Data 4
Genes (6): CRLF2, IGL, TGIF2LY, USP9Y, VAMP7, VCY

Column: 42003_2023_4683_MOESM7_ESM.xls-ChrY-l_Gene_ID
Caption: for those involved in neurodevelopment and neurodevelopmental and neurological disease (Fig. 1f, Supplementary Data **4**)  Supplementary Data 4
Genes (6): CSF2RA, DDX3Y, EIF1AY, IL9R, PCDH11Y, VCY
